Paper: PMC9883861
Source: Rummagene, which extracts columns of genes from supplementary tables. Genes are given as human symbols even where the study used another organism, and not in the table's order.

Column: 12885_2023_Article_10555.nxml--Gene
Caption: All 64 tumors in 56 patients (mean age, 43.5 years; age range, **2**)  No pathogenic mutations in 11 patients with 11 cancersBRIP1BRCA1PALB2ATMc.275A > Cc.125A > Gc.8495G > ACDH1MSH2c.14C > ATP53
Genes (7): ATM BRCA1 BRIP1 CDH1 MSH2 PALB2 TP53
